Paper: PMC5470989 (part 9 of 11)
Gene lists read by software from the paper's tables and supplementary files (Rummagene). Names were converted to human gene symbols, whatever the organism studied; row order is not kept.

Column: oncotarget-08-34534-s017.xlsx-high_cancer-Genes_exclusively_upregulated_in_a_single_cancer_type
Caption: Moreover, we identified a number of genes exclusively dysregulated in a single cancer type (**Supplementary Table 31**)
Genes (676): M6PR, USP33, TXLNA, CHRNG, POU4F3, MKRN1, ZNF76, MED7, BCDIN3D, TFDP3, ERICH1, ARID4B, SRP19, YY1, UBE2E1, CDRT15, ZNF18, ZNF41, SPANXA2, FARS2, TTF1, COMMD6, GSX1, UBN2, TRHR, NUFIP2, AFG2A, SIKE1, DCAF8L2, KRTAP5-3, TBC1D20, CNOT10, CHD8, MLH1, MESD, ARMC1, LTAP1, INSL4, EIF3G, TMEM128, KPNA4, WFDC10A, KDM5A, EIF2B1, AQR, MAP3K7, COMMD10, SGTA, SZRD1, OR1N1, ACAD9, RTCB, CCDC22, CCDC61, FNTB, ZNF266, FSCN3, KCMF1, CSRNP2, UBL7, SLC25A16, ZNF764, H4C12, VDAC3, WRNIP1, RETREG3, SSX2, TRIP4, PAAF1, SKIC8, IGBP1, IK, CCDC71, SFT2D1, TIMM22, SAMM50, CNOT6, GBX1, ATP6V0E1, ARID2, DNAJC7, CYB5R4, FCF1, PCBP2, CRCP, PCYT1A, SNAP23, UBA1, GRSF1, KHDRBS1, PABPN1, ADIPOR1, UBN1, NOL7, METTL23, PRPF31, VPS35, TYW2, SMIM15, AKAP17A, TRAPPC4, EIF2A, KRTAP19-1, KANSL1, ERCC8, VCX3B, FYTTD1, ANAPC5, VRK3, TMEM187, NFRKB, SPTLC1, RAB22A, RPP38, MRPS16, CPSF4L, SRSF2, ADAM18, RELA, SIX6, NUDT2, NDUFS3, UBXN1, USP42, TIGD6, ZNF780A, SOCS4, IZUMO2, MFAP1, OTX2, RABGGTA, PIGO, RAD23A, DHX36, SPG21, ONECUT3, LIN28A, KAT8, TBC1D23, ATP6AP2, ZNF746, NKAIN3, WHAMM, RWDD1, ATF6B, KDM4D, OR4N4, VCF1, CATSPER3, BIRC2, ZNF394, ADNP2, PRORP, BRD4, TTLL5, UBTD2, ZNF484, RPAP1, SREK1IP1, DCAF7, MAP2K7, BAZ2A, BRAP, AMBN, CST9L, ARAF, CD200R1L, PRAMEF6, OR51S1, SLC35E1, SYS1, NIPA2, HCCS, DDX28, HNRNPR, THAP6, CAPNS1, SART3, SEC31A, NOTO, ZC3H4, SDAD1, UBE2F, DCAKD, ZNF557, NUDCD2, RNF40, CETN3, NCBP1, MRPS9, NELFB, C14orf119, ZFAND3, RABGGTB, MED1, THAP12, SSX3, INTS12, ATG10, CDC37, TRPC4AP, COPS8, UNC50, FHIP2B, USP40, SREK1, METTL17, CDK8, ZBTB17, SZT2, SDR39U1, TOR1B, CYLC1, RNASEH2C, LCE1B, COPB1, INO80, CLP1, FBXL20, GPATCH8, POLL, CRKL, RAX, ABT1, FAF2, TMEM167A, GABRR3, CLDN25, TATDN2, MSL1, PANX1, RAMAC, CTBP2, XPO7, ATAD2B, TMX1, EXOC1, NGDN, CTRC, DDX46, OR52R1, PAGE1, TOMM22, YIPF4, H1-1, ZSCAN10, CDC23, ZCRB1, ZNF81, UBE2V2, PRAMEF4, PPIAL4D, EFCAB8, ZNF567, RTCA, PSPN, FAM209B, THUMPD3, WAPL, UBE2Z, SMARCC2, ZMAT5, TENT2, HNRNPA0, BUD13, PRAMEF8, HIKESHI, RIOK2, NUBP1, ELF2, ALKBH1, WDR89, SUPV3L1, FOXJ3, UQCRB, TMEM260, SRP54, SS18, PASD1, TMEM185A, GRB2, GATAD2B, SHQ1, MAML1, H3-4, TMEM94, TMED10, PIWIL3, EIF4G2, AKT2, ARL8A, ZNF226, OR56B4, ZNF875, RNF113B, RNF121, DNAJC17, FAM3A, SMARCAL1, ALG1, DHRSX, GPN2, TMEM248, PQBP1, LYG2, PTX4, SCLT1, FZR1, ERCC5, PITPNB, PSMG2, IFNK, USF2, H2AZ2, VPS50, ZCCHC10, DNPEP, OR4C6, VEZT, VPS4A, EIF1AX, FXR1, PIGB, MUS81, KANSL3, SUPT5H, LARP7, ZNF444, GCNT7, PSMD9, CINP, FOXB2, PLA2G2E, GOLPH3, ATG3, ATP5F1C, UTP3, FREY1, IPO8, SLC35G3, CIB3, ZNF513, RPRD1A, CCDC83, TUBGCP5, ZNF140, SNX5, UBIAD1, MRS2, OR1J2, TLK2, RPL4, DAD1, HCRT, XRRA1, ZNRD2, PTPN23, GCN1, MED28, KDM2B, CLK3, TNKS, KLHL7, INTS14, FAM76B, MBD2, KHNYN, ZCCHC8, IRF2, THAP1, TRIML1, TRIM49D2, CBX5, VCY, ECSIT, BTBD6, IKBKG, DDA1, SNX3, IDH3G, KTI12, DCTN5, AIMP1, RBX1, PHRF1, CEP57, FKTN, HSPA13, PIH1D1, EP400, PDCL2, OR51T1, MON1B, NOBOX, URI1, SLC7A6OS, CAND1, ANKRD54, EXOSC9, H4C1, COPRS, IGF2R, ORMDL1, H2BW2, NSA2, ZNF362, DYTN, THAP7, PABIR3, SDHAF2, CREB3, POMZP3, ATN1, PACRGL, ZNF805, AGFG1, RNASE11, CBLL1, FAM32A, CYFIP1, KRT38, MRPS18A, ZNF622, COMMD7, PSME3IP1, DHX38, SMC1A, FERRY3, VPS8, HEATR3, PSMC3, PIAS4, ZNF776, TMED4, TRIM49, TM9SF1, C6orf47, TYW1B, CHD1, IMMP1L, NOA1, PPIAL4A, ZC3HAV1, TTI2, MECR, SCAF11, FOXD4L5, TBC1D22A, TMEM214, ELP2, ACTB, GTF2F1, TMEM39B, ZSCAN29, TBXT, METTL2B, SLC25A3, FAM193A, C4orf17, MZF1, OTOR, OPA3, DOLK, ZNF414, AP3S1, HINFP, RLF, CILK1, PSMD13, NKAP, OR5AU1, BPNT2, CYB5B, FNTA, PSMB6, PTPRA, DDX53, OGFOD3, FBXL12, ALG12, TUG1, PRP4K, TFIP11, ACIN1, HDAC3, DCP2, ZSCAN21, KRABD5, DDB1, ATG12, LZTR1, ARFIP1, ZW10, VPS41, TRMT13, TSLIG2, TBCA, MC2R, MAPKAP1, BTF3, ZNF326, TRMT10B, NUP133, OR4D6, CCAR2, SMC3, FIZ1, XAGE5, DNAJB6, PPHLN1, MKNK1, KHSRP, OR4D10, NOSIP, BCLAF3, PGBD2, NFATC2IP, MFSD1, PAPOLA, ZNF674, CT47B1, RNF139, ZC3H18, BABAM1, STAU1, YAF2, PRAMEF9, SUGP1, CCDC32, ESS2, RESF1, KDM3B, TRMT5, MFAP3, FTHL17, TTC5, DBX1, CACTIN, ZNF777, SART1, PFDN1, MYG1, ERCC1, ZNF410, HAUS4, LAMTOR1, DIP2A, MTFMT, ALG5, TADA3, GAGE8, PRAMEF11, GPR139, PWP2, PTTG2, MTHFSD, MAU2, CHMP1A, SMIM20, NDUFB5, ZBTB34, SDHAF1, ZMYM3, SPATA31H1, COG4, NRF1, TSPY3, NACA, DCAF8L1, SMIM7, HEATR9, ABITRAM, GJA10, RAD50, EIF4G1, ZNF283, RIC8A, ERCC3, RSPH3, CT45A6, RAB3GAP2, NEDD8, TSC22D4, CHD4, SCN10A, CCDC91, DDX42, AKT1S1, SLC30A5, IFITM5, ZNF189, POM121C, ZNF346, TCHHL1, SEC11A, MTMR2, SKIC2, UHRF2, PRRC1, RNF4, SETD1A, CIAO3, DERL2, PWWP2A, CWC27, TRAPPC3, PINX1, RMP64, FANCD2OS, RPS12, ELAC2, VN1R5, DRG1, TNPO1, OAZ2, BCL2L13, IST1, PEX10, CNOT2, SCFD2, TCP1, BARHL1, TAC4, PSG2, ARF4, PPP5C, KDM5C, KMT5A, PRKAG1, ARF6, VPS18, KEAP1, TEX38, PSMC1, GORASP2, TSR3, GTPBP8, STK11, ARL5A, C3orf38, CSNK1G1, BRK1, CBY1, WDR41, ELAVL1, ATP5PD, PREP, CYP4F8, NDUFAF7, RANBP3, PBDC1, TAF9, NKAPD1, IFT27, UBE3C, PPIL2, TEX261, RBM4B, WDR83OS, OR56B1, ZNF562, NUP54, LCE3A, IGLL1, MSGN1, FAM90A7, CANX, C7orf25, OAZ1, C1GALT1C1, C4orf51, C20orf141, EIF3F, MRPL22, PDCL, MFF

Column: oncotarget-08-34534-s017.xlsx-low_cancer-Genes_exclusively_downregulated_in_a_single_cancer_type
Caption: Moreover, we identified a number of genes exclusively dysregulated in a single cancer type (**Supplementary Table 31**)
Genes (631): QNG1, NBAS, BIRC6, ASB7, ZNF324, CACNG2, PLA2G2C, MLN, EIF4G3, FUBP3, CCDC27, DNAJC30, THAP9, ARL8B, MRPS18C, DCTN3, UTF1, UBE4B, CRX, TMCO5A, SNX17, ZNF75D, TMEM219, EBAG9, TNP1, KRT73, LRRC47, OR2T5, KCTD18, KRABD4, USP20, SENP6, ZNF638, ATAD1, SYCN, CSN1S1, BLOC1S6, SETD2, UCMA, XRCC5, HSFX1, OR1L3, QTMAN, NEUROD6, RGPD4, SPATA31A5, NPAT, R3HCC1, CCDC166, NAPB, RNASE12, FBXO7, ANKRA2, GUF1, NLRP5, SPPL2C, OTOS, GTF2I, PLEKHA3, WDR59, CWC25, RER1, MRPS18B, SPATS1, UBQLN1, SLC39A9, DDX19B, TOP2B, MED31, ALKBH5, USP4, CCS, ZFY, RING1, CREB1, IQCF6, SAXO1, DHX32, EAF1, ZC2HC1B, GPR101, LBX1, COG3, EP300, BCOR, UBE3A, INIP, SRPRA, C11orf42, DIS3L, RGPD8, MOS, CEP57L1, SPMIP10, C10orf120, ZNRF4, ATMIN, PRB4, IL22, SERPINE3, HERC2, MC5R, FN3KRP, ZNF24, NRDE2, VSX2, WDR6, DNAJC25-GNG10, GBF1, GTPBP1, HTR1A, KRTAP3-3, ZNF302, RANBP9, TAS2R1, AADACL3, SCRN3, GPS2, OR6B3, DCAF6, ZNF566, SIN3A, RESP18, PFN3, VAMP4, DEFB124, TCF25, PHF20L1, CASP8AP2, CHTF8, NDUFV3, FASTKD5, TSLIG3C, SMNDC1, RABL3, GDPGP1, CSNK1A1L, SAG, BPIFB6, CNNM3, CIMAP1A, HTATSF1, BTBD17, TEX35, OR2J2, MAN2C1, FHIP1B, GSTO1, EIF2B3, PVALEF, EIF4E, PABPN1L, INSM2, RRN3, UBE2U, FGF23, MAPK9, ACTR2, AFG1L, ECD, GRIPAP1, ZFYVE27, IFNA2, C9orf78, ZNF180, IFT54, LRRC30, MAPK1, ASNSD1, PROX2, SLC25A31, SUMO1, C10orf62, POLRMT, RAB5C, LCORL, OPN1SW, SPACA5, ICMT, KPNA6, MYOG, OR2A25, NANOS1, ANXA7, DDX3Y, BCAS2, CHCHD4, ASMT, RTN3, RNF115, OSBPL2, INS, SP7, KERA, TMEM131, KPNA3, DUSP29, FKRP, KRTAP9-8, THAP5, GOPC, OSTN, CUL4B, KLHL36, ZBTB24, PHF11, OSBPL8, RSPH6A, LRRC8A, CGGBP1, GDI2, ACTR8, PSMD5, DGCR6L, SPATA31A3, DAZAP2, RGSL1, POU1F1, DEFA5, C11orf68, SF3B1, RNF41, GIP, SRSF7, RFFL, GJD4, HTN1, IFT122, MRPS31, GPBP1L1, PRDM10, KHDC3L, ZBTB2, MMAB, MT4, TMEM235, FBXW12, CNOT8, ASB3, SECISBP2, PANK2, XRN1, PPP1R7, FAM170A, RAB2B, ALPK1, FBXW2, ZNF652, RIOX1, ASCC1, HELZ, STK25, PIK3C3, PPP6C, TM2D2, LAMTOR3, RWDD2A, VWC2L, STAT6, CNOT6L, KRTAP1-3, RFC1, OGA, CRYBA4, ZNF839, RSL24D1, GH1, ALKBH8, OR2L2, C12orf71, DNAJC21, LALBA, ZNF689, SERPINB10, RAB4A, CLRN2, ANKRD17, GHDC, KIFBP, STARD7, KRTAP2-1, TTC17, UBAP1, RWDD3, ILKAP, KRTAP4-8, LRSAM1, PPP4R3B, SLC35B4, TP53BP2, OR8D1, FGF16, FTMT, DNTTIP2, KCNG4, FBXO11, STH, YTHDF3, ZNF148, PATE3, NFU1, S100G, RETREG2, MAPK14, BRWD1, VAMP7, TBP, KDM4E, PHC3, ELP1, PGBD3, PPP2R5B, DYRK1A, TUSC2, MTMR14, ACTR1B, SLC36A4, USP15, USP32, TCF23, PPP2R2D, MC3R, TFE3, ANKRD26, RAB1A, C1orf52, ZMYM5, BRF1, FMR1, OTUD5, GABARAPL2, AP2A1, SPATA31A6, KDM4C, GSPT1, DEFB125, CUL1, FRS2, DDX4, OR6B2, TAS2R60, AIPL1, INTS6, MTERF2, HTR5A, TRMT1L, MS4A6E, RAD9B, POLR2E, SPINT3, SCGB1D4, DMRTB1, TASOR, ARFGAP2, ZFP30, ZNF510, OR52W1, TRIM41, ZC3H7A, PRPF18, DGAT2L6, TOR1A, AP1G1, NUDC, UBR2, COX11, FGF22, SOFU1, ZRANB2, HNRNPA3, CACNG3, FBXO38, UBE2H, GRXCR1, CISD1, TBCK, AIRE, NEK4, OR52N2, IFTAP, MACO1, NUCKS1, KRTAP1-5, SCGB2B2, MYL10, PPP1R11, TSPYL6, NSUN4, GNL1, RAB6A, GAD2, ZNF440, OR10A3, UBE2G1, WDR48, VPS26B, SPINK9, LTN1, PPP1R3A, NDUFB6, ZNF451, MOB4, ODF4, TMEM242, SLC6A5, OR2M4, SMAP1, ATXN7L3B, STRA8, AP1M1, MAGEB4, RPL26, R3HDM2, SPOPL, NDUFAF3, TEX47, AP5B1, ODF1, CWC22, TOPORS, VAPB, SF3A1, ZNG1E, IFNA13, SELENOT, NAF1, PLBD2, DEFB129, GPR31, PPM1B, GTF2H5, ALG9, GOLGA8F, OR2L3, NDUFC1, ARL14EP, PAGE5, MORC3, GGT7, CLDN22, SCYL3, UBE2D3, CLTC, TIAL1, FAM185A, DCTN6, PDE6C, DNAJB12, STIM2, TNFAIP1, FAM204A, TTC4, ATG13, TRNT1, IFNA7, TMEM14B, ZMYM4, ALKBH3, ARID1A, NCKIPSD, LYZL4, OCIAD1, PSAP, UBE2W, KRTAP11-1, L3MBTL2, NECAP1, RSF1, UBXN6, GLYR1, OR2H1, PCNP, SAP18, FXR2, HEMK2, TMEM181, PEF1, REV1, GYPB, AVP, OR13C2, SRSF11, PLEKHM2, DNAJC8, IQCF3, PATE4, SCGB1D1, SUMO3, TRIP12, RAB18, FERD3L, FKBP15, ARL17B, UCK1, PDE6D, SLC36A3, VPS53, RPL22, CLEC2A, FAM187B, GUCY2F, PDYN, CUEDC2, PHF3, RTL1, ORC4, ARMH3, ATG5, IQCJ, OTUD7B, OR52H1, EXOSC6, EIF3K, ATG14, GOLGA5, SLC17A6, RB1CC1, PTPN11, MAX, HPS1, ATF7IP, SP2, KRTAP9-4, OTOL1, UBP1, SNX11, SLC9A8, ANKRD50, GDPD4, ERCC4, FAM9A, FAM149B1, RBM5, RNF167, DNAJC13, MRM3, TSSK1B, RNF25, ATXN10, UBXN4, OR10G4, TADA2A, PTH, AP4B1, DEFB109B, C10orf53, TERF2, GALNTL5, RBM18, ZCCHC17, TMEM18, RAB1B, GNAT2, U2AF1L4, HTN3, ARFGAP3, PRR27, CLEC4C, CFDP1, DDI1, YME1L1, TP53TG5, AAMP, GRK1, CLEC19A, KRTAP13-1, ATG7, GLRA1, ATG9A, ANKRD13C, RNF111, OTOP1, CABS1, ACTR1A, CEPT1, TECTB, BRS3, NMT1, GFM2, RNF20, STX17, FGF6, RBM15, ERAS, CCNL1, POLR2M, BECN1, SIRT3, KRTAP9-2, CHRND, ZBTB11, ARL5C, COG1, IGHMBP2, MDP1, VPS51, AGO3, ZNF747, BCLAF1, RAB28, GRK4, TPH2, KLHL18, HNRNPH3, CELA3B, AANAT, KCTD21, CFAP68, PPP1R2B, MRPL44, PDE6H, CEP104, EDDM3B, USP47, VSTM2B, PRAMEF10, SLC2A7, VKORC1L1, NARS1, MSL2, CUL2, BTG4, IFNA21, RPL15, MFSD8, C1D, USP34, KIAA1586, HMGN3, FBXO28, MKLN1

Column: oncotarget-08-34534-s017.xlsx-late_stage_high-Genes_exclusively_upregulated_in_late-stage_cancers_compared_to_early-stage_cancers_in_a_single_cancer_type
Caption: Moreover, we identified a number of genes exclusively dysregulated in a single cancer type (**Supplementary Table 31**)
Genes (1766): FAT4, EPHX4, LRRC25, ATP5MG, RUNX1T1, PCDHA8, TYROBP, CSF1R, SELENOM, ITM2C, CHRM2, KCNN3, COL13A1, PNMA3, RUNDC3A, RAB39B, TLE6, NR5A2, SLC30A4, C5AR1, ZIC3, TLCD1, CHCHD6, SNAPC4, PWWP2B, PROK2, NKX2-5, SIGLEC5, SH3RF3, FAM216A, CALD1, NTN3, DNAJC6, NOL3, ERBB4, IGFBP3, FZD8, HTR2C, LILRB4, FATE1, FFAR3, CACNA1I, FAM24B, PRDM6, PLCXD3, PRDM5, HCN2, SLC2A3, TRIM16, GABRR1, ABCB5, PHF19, CMKLR1, AP3B2, LHX6, CNGB1, TP73, ZNF280B, UGT1A8, C9, JAKMIP3, CTLA4, SP140, ITGA7, CNTN2, TNFSF14, KYNU, CLDN19, CALB1, IL1RAP, MAP6, PRSS50, DOC2B, GABRD, HEG1, APLN, FAM234B, GAGE12F, NOTCH3, KLK5, OR13A1, GBP5, F11R, PCDHA10, TXNRD1, SPINT1, C11orf24, CDH2, CASKIN1, TMEFF2, PERP, CCDC15, BTK, SFTPB, ENC1, PITX3, LIPG, STXBP6, P4HA2, COQ2, DNM1, FAM174A, XKR9, PRSS21, PALM2AKAP2, PIWIL2, JAM2, ASPHD2, DACT1, MAPK12, AKT3, CTNNA2, LILRB2, F2R, PCDHB12, PAX7, COXFA4L2, SLC17A9, CLSPN, ZNF454, RSPO2, CCN1, SLIT3, FPR1, NPY4R, MEIS1, PREX2, OTX2, ASIC3, SPOCK3, AMPH, TRIM67, CTAG2, TSPAN5, WDR17, SSTR2, TUBB4B, PTPRCAP, ZCCHC24, PLEKHG3, GNB4, CPXM2, LRP3, IL3RA, KCND1, TMEM100, CD72, GAS7, CYBB, APCDD1, TMED3, ATP8B2, CHGA, NLGN4X, ST8SIA1, SSBP4, TSHZ3, FOLR2, XCL1, DEPDC7, RECK, SUSD4, PMP22, ADAMTS3, GPR158, ALOX5, FCGR2A, HTR2B, RAB26, TFAP4, TRARG1, PRSS12, RCOR2, IRX2, POLE2, TBX20, BIN1, PCDHGB6, CCN2, CD163, CTAG1B, FCER1G, ANGPTL8, ZBP1, AOAH, BASP1, VEGFC, CEP89, TIGIT, TPM1, GBP1, SLA, NRCAM, EGFLAM, ADAMTS18, INS-IGF2, GPR4, TP53I11, RYR1, EGFL7, BRIP1, SPMAP2, CSF2RB, UNC5B, SCARA5, KCNMA1, PBX4, SLC17A7, MME, NR4A3, LIG1, GAGE10, KLHL34, MAGEC1, UGT1A4, MAP1LC3C, GRIN2D, PSG1, SLC35E4, SPRR1B, PTCH2, REEP2, NECTIN1, TOX2, SIX3, HES6, POLD1, AFF2, FPR2, CDH15, CD300LB, MYADM, C6orf15, MAMLD1, ENHO, INSC, KLHL13, ARHGAP33, GTF2IRD1, MMP7, ATP1B2, THSD7B, SACK1D, KRT5, CLIC4, CSPG4, TMSB15A, RASD1, WNK3, CDKN2C, RFX8, GPR34, CA2, PI16, NEFL, LAIR2, PDGFD, CD84, AKR1C3, FCN1, FOXD2, PLD5, CRB2, SLCO4A1, SPP1, CLEC11A, SLCO1A2, AIF1, BNC2, KLHL4, BCL6B, SCN5A, TEDC1, NUP188, VRK1, VTCN1, KIF26B, HAVCR2, RGS5, MTSS2, H2AX, GJB4, TRPC1, FERMT2, SOX18, CSF2, GNAZ, DPEP1, GZMA, MYT1, C1QTNF12, COL24A1, INAVA, FOXI3, HCST, G6PD, RASGEF1C, FBXL7, HOOK2, PARD6G, PRR5L, C16orf96, TAF4B, P3H1, ASIP, PLCB4, SLC6A11, ARMC12, CLEC2L, RNF182, HMOX1, NCAPG2, CEP112, SOX30, FGF8, NOVA2, CNIH2, ISG15, HECW2, MEGF10, SYT13, PADI2, CASP4, DLGAP3, TPSD1, RBMS3, GJB3, CDK2, RGS9, GLT8D2, GINS1, PTGFR, ROR1, NID2, NAP1L3, SACS, RETN, PGC, ETV1, GPC6, PAQR4, OSCAR, PAGE1, DCLK1, KCNC1, HTR3A, SERTM1, GAL, FGFR1, SPARCL1, HAUS8, RUSC2, ANXA5, IZUMO1, CSF2RA, RGS14, TGM1, PABPC1, DLL4, TMEM108, H3C4, GDF3, CCM2L, EIF5A2, RHEBL1, NINJ2, MYO3A, COX7A1, PCDHB3, RORB, WDR76, FLT1, TMEM176B, ADGRL3, RADIL, PRSS53, MCM4, CACNG6, A2ML1, VSIG10L, TMEM240, ZNF521, SLC6A13, C11orf96, GABRQ, SIL1, MAP2, SULF1, NODAL, SIPA1L2, DNAAF3, AKR1B15, ADGRF4, POU2F2, SLC12A5, PTPRD, C4orf50, SH3BP5, ACVR1C, TNFRSF19, LOXL3, CRLF2, ELAPOR2, CNTN1, C3orf52, CTSV, PCDHA5, FAM171B, GIPC3, CYRIA, RAMP2, RPL21, XCL2, HILPDA, C2orf72, FCN3, ADGRD1, TYRP1, PDLIM7, PCOLCE, LAMA2, AOX1, COCH, SCARF2, SIRPG, PALLD, CSRP2, IGSF9, MCM5, IGFBP5, GDPD2, TMSB10, ANPEP, FAM171A2, CEACAM6, SLAMF8, BORCS8-MEF2B, SLC44A5, TIMP3, NETO2, FOXC2, CLDN11, PLA1A, LMO7, PAQR6, PENK, CATSPERQ, CHAC1, LINGO1, AHSG, NLRP3, CPED1, NAA11, FAT2, LY86, HOXA4, PPBP, EML1, GINS2, GPM6A, JPT1, GSTM5, BDKRB2, SNORC, BAAT, ATP8B3, MAP6D1, LMNB2, MTERF1, CRISPLD1, MAGEA1, SPTBN2, GLRA2, SRCIN1, FLT4, PLXDC2, SPR, ZMYND19, MGST1, CPVL, AFAP1L2, ELOVL6, RAB31, TPD52, KCNJ12, IL2RA, RUMY4, KRT16, TKT, FOXL2NB, ZNF703, ZNF835, SOX3, REM2, PI3, S100A4, GREB1L, CD8B, MDK, GFRA3, GJB2, HEPHL1, CEACAM4, TSHR, MYL6, DONSON, PAPSS2, LSAMP, KCNK13, EGLN3, MITF, LGALS3, CD207, CNKSR1, MFAP2, SIRPA, CACNB3, FLNA, WWC1, MGAT5B, SMIM45, BAGE, C5orf58, CHST11, IL36RN, MZT1, LOXL1, KRTAP2-2, FASN, PSD, FAM111B, NPR1, FAM241B, MAGEA3, HPSE2, LRIG1, CHST8, PTP4A3, NUAK2, PCDH20, ZNF273, SEC61A2, PIANP, MS4A6A, KATNAL1, IER5L, CYP2S1, ADCY8, TPSG1, ADM, CD3D, ZNF311, STX1B, EMP1, CBFB, KCNK7, HK3, HBA1, TDO2, SPDYC, RPL28, AK5, COL6A2, FOXE3, TEDC2, XAGE1B, KCNJ16, SLC27A3, LYPD2, HRH2, GHR, THBS1, AFMID, PDE4C, JPH1, MB21D2, ADGRG1, GABRA3, PDX1, RTP3, RAB11FIP4, FIGNL2, ARMH4, SORBS1, FSD1L, GRM2, SLC41A2, CD14, GDF15, VNN1, ATP11B, FBXL18, FXYD7, RCN3, CENPN, BAIAP2L1, SLCO4C1, PCDHA12, RAB42, RGMA, PDPN, DSC3, NCCRP1, RNASE6, ZNF711, MUC21, TDRD12, HS6ST2, CLDN1, TF, KLK1, DOLPP1, RAB39A, HDGFL3, TNIP3, ATRNL1, CKAP2, STON1-GTF2A1L, CACNA1G, CTRL, SSX2, SIGLEC9, LYVE1, HS3ST3A1, DIPK1A, UGT1A7, HHIPL2, TMEM270, NCF2, MUC16, HAGHL, SCN3B, C1orf162, SEMA6B, DDIT4, RTN4RL1, IDO1, NRTN, CDH6, P2RY2, MAGEA4, SLC41A1, PYCARD, CBARP, KRT80, SLC2A8, CHST15, INMT, PLP1, GALNT13, SNED1, GAS2L3, HSPB2, GAGE13, PRDM16, SIGLEC1, GUCA1A, HMMR, POU3F3, MXRA7, RFX4, TALDO1, PPP1R14D, SGIP1, SLCO5A1, MAGEH1, LGALS1, ISL1, TRPV4, LRRC4B, ANTXR1, IRF8, WNT11, CYTL1, LAMB3, CYP24A1, RASIP1, RBP2, PSRC1, RASD2, MAP1A, PADI1, SORCS3, GPX2, PRR11, CNTLN, TPM2, FHL2, ANGPTL4, SH3TC2, PIEZO2, CGB7, GCGR, DCUN1D5, PCSK2, CDC6, PDE1B, IL10, ALOX15, BNIPL, RGS1, KLHL17, SOCS1, ATAD5, DEGS1, RASSF8, RGS4, RBM46, AGAP1, CLEC4E, CDSN, ADIPOQ, PDZD4, RFC3, HAND1, CD99, MYEOV, COLGALT2, CP, ANGPT2, PSG4, AICDA, SCT, NR6A1, TREM2, MAGEE1, SYCE1L, CYP2B6, SCUBE3, DNAH5, S100A2, CCL2, H3C10, TEX14, GPC3, GPR143, MAPK8IP1, GPC1, SUV39H2, NUSAP1, BRI3BP, ATAD2, NEK6, B4GALT2, DSCAML1, ANOS1, CYP7B1, CXCL8, KLK4, LGI4, BOP1, GPBAR1, DOC2A, GGT5, ZNF679, SLC34A3, CR1, H2BC9, HLA-DOB, WNT7B, TEX19, PCDH1, HES2, NACAD, TMEM207, FSCN1, KLHL30, SULT1E1, FILIP1, ARHGAP29, CACNB1, ABCG4, NEURL3, HECW1, BRICD5, KCNG3, JAZF1, PHOSPHO1, PCSK6, SELE, GPRC5B, NKD1, ASTN1, GLIS1, FTHL17, SLC24A3, SCN8A, MSI1, PCDHGA12, NFE2L3, EEF1A2, NDN, SV2B, CCL26, PDE4B, MTBP, TMEM200C, LSR, SAMD14, MAP7D3, ISL2, CD300C, REEP1, TMEM255A, COL18A1, GSDMB, COL6A6, EGR2, CR1L, QPRT, NUDT10, SEMA7A, HIGD1B, DNAJC9, KCNC3, AVPR2, OSMR, ZWILCH, TUBA3C, NKG7, CENPK, SCN1B, VCAM1, PCDH12, NTSR1, TMEM185B, HSPB3, C3orf70, DAND5, PLA2G2A, ZYG11A, FOLR3, C1QB, PPARGC1B, VSIG4, CDH18, TNXB, CCIN, DGKG, ABCA3, ARSJ, FAXC, MYC, OSM, CASP5, PDCD1, WDR86, DMD, OLR1, RUMY2, CNTNAP1, SLC49A4, OSBPL7, LILRB3, CALCRL, TUBB4A, TRPS1, KIAA1549L, SNX16, C7, SYTL5, ARHGAP31, ADAMTSL4, FOXG1, MMRN1, PSG8, HOXC8, PKM, HES4, MACIR, PBX3, TCEAL5, HSPA12A, PEAR1, ASB9, PLXNC1, UPK3BL1, TSPEAR, APOBEC3H, MED12L, FMOD, NRXN2, ST8SIA4, EGR3, GPR153, TMEM45A, EMP3, ASPNAT, NAT14, MX2, SDC1, MYCT1, IL17D, SLC22A5, PNPLA5, VIT, PYGO1, DSG3, IRX1, GADD45B, NUPR1, FAM151A, MINAR1, PIR, TMTC1, BRME1, MBOAT2, KDR, NCAPD3, BYSL, SLC6A8, LILRA5, HSPB8, NIBAN1, IL13RA2, CDH13, PAMR1, CACNA2D2, CNRIP1, ZNF385D, EPHB1, SPARC, HOXD3, RSKR, PLPP1, KRTAP2-4, HOXA1, TRIM7, FJX1, LILRA6, MND1, SLC20A1, COL4A1, EZH2, QPCTL, P2RY11, WNT7A, PCDHB9, ITGAM, TMEM132D, LDLR, EBF1, NT5M, SHC3, ZBTB8B, E2F1, NTNG1, DCAF15, RNF212, DDX39A, PLXNA4, SALL4, PTPN13, MGAT3, HOXA5, GYPC, LRRK2, FCRLB, PARVB, MAD2L1, ANO3, ANXA6, CD180, TNFRSF4, MAB21L4, FSD1, CLASRP, FRMPD4, CD34, SLC5A2, SLC27A6, GABRA5, NAT16, CERS4, TMEM205, ADGRG7, VANGL2, CPLX2, PGBD5, NELFB, ADAMTSL3, RNF217, GLIPR2, VASN, RNASEH2A, KLF9, PCDHB5, TMEM150B, MEIS2, DIXDC1, SERPINE2, MTHFD2, DMRT2, IRX4, SNCB, YJEFN3, COPZ2, MCM7, TUBB2A, GINS4, IFITM2, HCN4, HIC1, PPDPFL, TRIM9, SOX10, ZBED2, ADAMTS10, GATA4, ADGRB1, FAM20C, PLA2G2D, NTRK3, CXCR3, KCNK17, HTR6, HAP1, VAT1L, CTSW, BRSK1, FOXD3, RHBDL3, LRRTM1, SLC35G2, PSG5, RGS11, BLM, GPR156, SLC35F2, ADAM22, BARD1, VASH2, PMAIP1, LGALS12, PTPRQ, LAD1, TRAM1, F13A1, VDR, CPNE2, GPX8, CLEC4F, NPBWR1, PIK3AP1, REM1, C3AR1, DIPK1B, PKIA, FABP7, RIPK2, PCDHB16, NSMF, ZNF367, GAREM1, ODAD2, SVEP1, MTCL2, CCDC74B, LRGUK, NRP2, UBE2E2, SPI1, TMEM200A, TSHZ2, CES4A, ARHGEF39, SLC38A5, PAPPA, OLAH, SYT14, MPP1, DEPP1, CLSTN2, SAMD5, GLRX2, XK, POPDC2, TMEM132B, RAB23, GPR183, RASGRF2, SPTBN4, XPOT, CLVS1, NPC1L1, RGS16, CRP, ANKRD33, HGF, EMP2, REG3G, TONSL, TRIM6, ELMOD1, PCDH17, FOXS1, INPP5E, A4GNT, ASPH, TERT, SMPDL3A, DNA2, IZUMO4, RPL39L, GBP4, CAV1, CCDC149, RRAGD, PWWP3B, FGF1, LGR5, CLGN, C2, ADAM7, WFDC10B, CHI3L2, SLC9B2, ZNF676, ADGRE1, ARMC9, IVL, CRABP1, TBX2, S100A1, KRTAP2-1, TMT1A, CITED1, FOXF2, IGSF10, MECOM, SERPINB2, NGFR, MISP, SLC23A3, CTCFL, APOBEC3A, NUP210, SLCO2B1, RPS25, EPB41L4B, TBC1D3G, FAT3, ECM2, ABCC3, FARP1, ADGRB2, GAGE2E, KRT6A, FAM43B, HES7, LDLRAD3, KCNT2, HOXC6, COLGALT1, PALM, HOXC4, CCNJL, HDX, POM121L2, CENPL, VAV2, TSPAN4, RBPMS2, SLC8A1, LRFN5, ZNF114, HCAR1, GPX3, MUC17, INA, WNK4, KNL1, SMO, PRSS23, POLR1E, STMN1, TRPC4, B3GALT1, FKBP5, FANCD2, RMI2, NEURL1B, EBF3, DYSF, HSPA12B, ZNF606, SNAI1, STEAP1, PLS3, CCDC18, STOX1, FXYD2, LMTK1, TFDP1, TIPE3, CLEC4G, BCL2L12, RGS2, ROS1, C14orf132, BCAN, ARAP3, AQP6, PRKAA2, CCNE1, IFI16, LY6K, GLT1D1, PDZD2, MAD2L2, TGFB3, BAG2, NOX4, RBP1, PIERCE1, SLC1A7, TCF15, SLC7A2, NPM1, KLK10, CLDN15, IGFL1, DGKB, SMIM43, CYBRD1, ABCC9, CUZD1, LAT, STIL, CHST3, PLXDC1, ST3GAL4, ILDR2, WASF3, LAMP3, GEM, HPCAL4, RFC4, HOXC9, PNMA8A, BTBD19, EPHA5, BAIAP3, ZEB2, ADH1C, RUMY1, LEP, KLHL23, NEMP1, NECTIN2, PRKG1, ZWINT, PROCR, SOD3, DPF1, ANKRD1, DZIP1L, ADAM15, ITGAX, SIGLEC7, PHEX, SCG5, KLHDC8A, PDGFC, TNFSF13B, C1QA, SH3BGRL3, NLRP2, EIF4E1B, CFI, MAGEA6, TRIML2, CSF1, SLC7A10, TCF3, PRAME, FKBP11, E2F8, ARSF, PRTG, FMO1, CTNND2, CTXN2, IL17B, NPAS1, CCL5, ADRA2C, AK1, EYS, CNNM1, CHST2, ELANE, HSP90AB1, CORO2A, PSMC3IP, RIMBP2, MDGA2, CEACAM19, ARTN, NT5DC3, TM4SF1, TAFA4, PMEPA1, CCL13, RSPO1, LMO3, GPR84, EGF, FAM78B, LRP1, PRTN3, PIP5KL1, AS3MT, SLC13A3, HOXD11, MYEF2, ZIC4, ATP10A, C21orf58, OIP5, GNAL, SOHLH1, CCDC102B, SIX1, PODN, KNDC1, MPEG1, NRG3, C1QC, ACSF2, PID1, MS4A4A, ANXA8, KCNQ4, IRS2, STC1, GPR162, CDH17, GRIN3B, IFITM1, C1QTNF7, TPST1, JAK3, ARHGEF4, GAA, HCK, FIGN, SERPINB7, GUCA1C, GPR27, GAL3ST2, CXCL12, KCNJ14, CAMKV, TMEM176A, THPO, NRG1, PCDHB8, DLX1, LGSN, SLC2A14, PDE6B, OST4, CYP2J2, KRT39, HERC5, ARHGEF25, KCNH2, STEAP4, UBD, DTX1, RHBG, TNNC1, KNSTRN, MDGA1, CEND1, CES1, ART5, ADCY1, TRPC6, ASB2, CPNE8, DIO3, XRCC3, NPW, CIP2A, TNFRSF18, AUNIP, NOS3, NID1, EDIL3, LHX8, P3H2, S1PR3, MMD, MDFI, SSX1, MUC15, ADGRE2, MEST, SH3KBP1, SOST, C9orf40, FILIP1L, MMP2, BUB3, DLX3, C5, GSC, DHFR, CNKSR2, H2AC8, STK26, RAB3IL1, MSR1, NOG, KIAA0319, DNMT3B, ZNF467, GPR161, FAM162B, ADA, TLR8, VSTM4, LPIN3, PDZRN4, PDE1C, TNN, H2AC25, CACNA1C, HUNK, IQCN, SGMS2, PAK3, SERPINB4, CCNE2, VSNL1, PILRA, PCBP4, APCS, LCE1C, ZDHHC9, EFNA2, NT5DC2, MEX3A, HBQ1, RNASET2, NPHS1, SEMA3C, IGSF1, FGF2, RDM1, C5orf34, EID3, STAMBPL1, PTGES, CPAP, C1QTNF1, SYNM, CCDC110, IGF2, UBTD1, CFAP47, LEFTY1, RIPK4, S100B, ST6GALNAC3, ELOVL3, PROS1, NDNF, MAST1, GRN, NKX6-1, RDH10, S100A6, UPK3B, SIGLEC10, XAGE2, PDCD1LG2, LRRN4CL, ARHGAP28, CLEC5A, SLC29A2, CHTF18, PDZK1IP1, UCK2, CGB2, NOD2, MAP3K15, PPP1R14C, MRAS, KCNT1, MOXD1, GJA3, RHBDL2, ZNF648, MAPRE3, C1QTNF6, PTGS1, REC8, CMKLR2, ZDBF2, TRIM71, PTPRZ1, PDCL2, EBF2, PRDM8, NSG2, SP9, HS3ST3B1, HPSE, ENPEP, EGR1, ACP7, MXRA5, TSPAN17, TRAM2, SLC26A6, SCNN1B, WNT3, GMNC, SLC51B, ITGA5, HOXC11, ITIH2, CCDC169, C20orf141, PRXL2A, DZIP1, COL20A1, GOLGA7B, TPT1, RFLNB, COX4I2, ZNF423, CDH8, AEBP1, GJA4, FADS6, FAM81A, GNB3, UNC5C, CATSPERG, STX2, LEMD1, CYP2D6, GUCY1A2, KERA, KCTD15, KLK8, UNC119, IRF7, PCDHA1, PTK6, FCGR3A, VEGFA, ZNF695, CHRD, DDX25, OLFML3, ZFR2, GCK, PSTPIP1, DCBLD2, RAPGEF4, INSL3, HTR2A, CEP15, RANBP3L, TG, GDPD5, CALHM6, TMEM184A, CYTIP, CAVIN1, NOP10, GABRE, KRT25, RAX, KISS1R, S100A16, CDC7, ST8SIA2, GCLM, DNAJC12, GRB7, DCLK3, POU6F2, CACNA1H, HMGA1, C1QL4, PGLYRP2, TLL1, SEZ6L2, MAPK8IP2, CCL22, IL15RA, CD109, MRC2, FSTL3, COL6A1, MT1H, QRICH2, PRTFDC1, CST5, TRIM36, PLSCR4, ZNF93, C1QL2, DMRT1, POPDC1, CSPG5, RAD51AP1, ART4, DUSP1, SLC6A3, PCDH18, PLTP, CDH19, KCNMB1, TGM5, MCM2, EPSTI1, SQLE, CACNA1E, LAMA4, FEN1, SRGN, GJC1, POLR2L, FHL5, BTBD6, SLITRK3, P3H3, KIRREL1, QSOX2, PHKA1, UGT1A5, FSTL1, GSG1, PTPRS, CMBL, JCAD, TMPRSS11E, SRSF12, PAICS, SIRPB2, KLC2, CST1, ABCB9, ASPHD1, FOXL2, PDE5A, MASTL, SLC35F1, GLIS3, NRARP, FANCC, WNT5B, H2BC18, NRK, HAMP, TP53TG3B, DUSP4, THRB, RRM2, C1QTNF2, TMEM179, XIRP1, PLAAT1, GULP1, FANCG, GAS6, MAGEA11, GAGE2B, CLDN18, HLA-DQB2, CDH5, IP6K3, RASSF9, DSCC1, CD209, RERG, IL37, MMP14, KCNQ3, UGDH, OR51E1, HAS2, RTL9, HTRA1, AGBL4, SLC7A11, GNG12, AFP, IGF1, MAFA, MZT2A, ETV4, GLTP, SLC7A14, C8orf48, KLF17, KMT5C, AXL, CALY, FPR3, VWDE, IL22RA2, RHPN1, RARRES1, PLAC9, KPNA7, TANC2, FAM163A, XRCC2, SEMA4F, SLC2A5, UNC93A, BCAT1, MAEL, S100A5, CDX1, NUDT14, PAGE2B, TPTE, C1orf116, BRINP2, PXDC1, REEP4, GAGE8, ACHE, BOC, TTYH1, CACHD1, RAC3, EPO, ARID3C, ADORA3, CPN1, ULBP1, TIMP2, ZSCAN23, BATF, CHST4, TGM2, SCTR, STYK1, NQO1, LMCD1, NR4A1, SPAAR, ST6GAL2, LIPH, XKR6, OASL, PDGFRA, ICAM1, SERPINB3, PRELID3A, PTGDR, KRT20, LHX3, BICC1, PABPC3, CFAP92
